Source: Rummagene, which extracts columns of genes from supplementary tables. Genes are given as human symbols even where the study used another organism, and not in the table's order.

Genes (185): ATP6V1D ATP6V1H MITF ASAH1 NCOA4 XBP1 SMPD3 RAB5A ATG12 BCL2 ACSL4 ATP6V0A4 RAB27A LPCAT3 LAMTOR3 SCARB2 AP3M1 CTSF AP3B1 VTI1B BCL2L1 MTOR LAMTOR1 SLC7A11 ATG16L1 RRAGD RAB7B ATP6V1G1 SLC40A1 RB1CC1 VPS39 ASAH2 BLNK ATP6V1C1 MCOLN1 ERN1 ATP6V0E1 PYCARD LAMTOR2 CTSK ATF4 NPC1 STX8 TCIRG1 TMEM175 ATP6AP2 CLNK ATP6V0A2 RAB27B RAB5C PPARA RRAGC RAB5B ALOX5 GUSB NBR1 AP3D1 RAB9A CYBRD1 ULK1 STX7 CASP3 FLCN ATP6V1E1 GALC IL18 RAB7A ATP6V1B2 SLC38A9 RAB14 RRAGB LGMN CASP8 LYN NR4A1 VAMP7 ARL8A SQSTM1 RAB39A PTGS2 HMOX1 FTMT BTK PIK3C3 NFE2L2 BECN1 RUBCN CTSD SMPD1 ATP6V1F CTSW SMPD2 GSDMD VAV1 HMOX2 CTSB LAPTM4A CTSL LAPTM4B CTSO ATP6V1A RAB9B SNAP23 SYK NPC2 VAMP8 LAMTOR5 CTSE FTL CD19 CLCN7 ATP6AP1 ARSA GSDME ARSB AP2A1 RRAGA ARL8B OPTN DDIT3 HEXB ATG5 ATP6V0E2 TFEB TMEM192 NAGLU ATP6V0D2 PHB2 CTSC RAB24 BAX MCOLN2 GPX4 CTSS ATG7 ATP6V0A1 ATP6V0B LAMP5 IL1B CTSG SYT7 VAMP3 ATP6V0C FTH1 LAMP3 PLCG2 HEXA BNIP3L TAX1BP1 CTSA GBA2 NLRP3 FUNDC1 TFE3 CTSV LAMP2 ACP5 CTSZ AP1S2 GBA1 DRAM1 LAMP1 UGCG AP1S3 ALOX15 BNIP3 AIFM2 RAB11A RAB38 ATP6V0D1 UVRAG CALCOCO2 ATP6V1G2 ATP6V1B1 NSF LAPTM5 CTSH VPS41 LAMTOR4 ATG14 CASP1 VPS33A MCOLN3 PPARG AP1S1
Column: IJOG-2026-8237477-s001.xlsx-S1_LRCD_panel_187-Gene

Genes (21): CTSL MCOLN2 ATP6V1D CD19 BTK AP1S3 ATP6V1B2 CTSH CTSG NPC2 AP2A1 RAB9B CLNK RAB27B RRAGD XBP1 CTSV ACSL4 AP3B1 HMOX1 BCL2L1
Column: IJOG-2026-8237477-s002.xlsx-S2-Supplementary_Table_S2_Candidate_LRCD-related_genes_assessed_in_the_prognostic_analysis

Paper: PMC13722039
